Source: Rummagene, which extracts columns of genes from supplementary tables. Genes are given as human symbols even where the study used another organism, and not in the table's order.

Genes (6): ANGPTL3, ANGPTL4, ANGPTL8, APOA5, APOC3, LPL
Column: jat-26-128.nxml--Gene
Caption: **Table 1**  Impact of triglyceride lowering genes on CAD and T2DMLPLANGPTL4APOA5APOC3ANGPTL3ANGPTL8

Paper: PMC6365155
